Source: Rummagene, which extracts columns of genes from supplementary tables. Genes are given as human symbols even where the study used another organism, and not in the table's order.

Genes (5): CDK12 CDK2 CDK3 CDK7 CDK9
Column: 41467_2020_Article_16559.nxml--CDK
Caption: selective tool molecules to modulate individual CDKs or paralog isozymes in live cells (Table **1**)  Best CDKi’s identified in this study for selective target engagement in live cellsCDK2CDK3CDK4/6CDK7CDK9CDK8/19CDK12

Paper: PMC7265341
